Paper: PMC2891834
Gene lists read by software from the paper's tables and supplementary files (Rummagene). Names were converted to human gene symbols, whatever the organism studied; row order is not kept.

Column: ppat.1000960.s001.doc-0-Human_Genome_Organization_Nomenclature
Caption: 30 purified human E2s (for a full list of tested human E2 enzymes see **Table S1**)  Official nomenclature and most common synonym used for E2 ubiquitin conjugating enzymes. The E2 nomenclature is in accordance with that used by the Human Genome Organization (http://www.genenames.org/genefamily/ube2.php).(0.06 MB DOC)  Click here for additional data file
Genes (28): CDC34, UBE2M, UEVLD, UBE2F, UBE2Z, AKTIP, UBE2W, UBE2G1, UBE2Q1, UBE2L6, UBE2J2, UBE2U, UBE2J1, UBE2D3, UBE2L3, UBE2E3, UBE2Q2, UBE2B, UBE2D1, UBE2V1, UBE2S, UBE2V2, UBE2D4, UBE2D2, UBE2N, UBE2H, UBE2E2, UBE2R2
